Gene lists read by software from the paper's tables and supplementary files (Rummagene). Names were converted to human gene symbols, whatever the organism studied; row order is not kept.

Genes (65): ACVR1B ACVR2A AJUBA AKT1 AKT2 AKT3 ALK ALOX12B AMER1 APC AR ARAF ARFRP1 ARHGAP35 ARHGEF12 ARID1A ARID2 ARID5B ASXL1 ATM ATR ATRX AURKA AURKB AXIN1 AXIN2 AXL B2M B4GALT3 BAGE BAP1 BARD1 BCL2 BCL2L1 BCL2L2 BCL6 BCOR BCORL1 BLM BMPR1A BRAF BRCA1 BRCA2 BRD4 BRIP1 BTG1 BTG2 BTK BTLA CALR CARD11 CASP8 CBFB CBL CCND1 CCND2 CCND3 CCNE1 CD160 CD22 CD244 CD274 CD276 CD28 EMSY
Column: Table_1.docx-0-ABL1
Caption: were annotated by COSMIC, TCGA, ClinVar, and in-house Berry Oncology database (Berry Oncology Corporation, **Supplementary Table 1**)  Click here for additional data file

Genes (63): CD48 CD69 CD70 CD79A CD79B CD80 CD86 CDC73 CDH1 CDK12 CDK4 CDK6 CDK8 CDKN1A CDKN1B CDKN2A CDKN2B CDKN2C CEBPA CHEK1 CHEK2 CIC CREBBP CRKL CSF1R CSF3R CTAG2 CTCF CTLA4 CTNNA1 CTNNB1 CUL3 CUL4A CXCR4 CYP17A1 DAXX DDR1 DDR2 DICER1 DIS3 DNMT3A DOT1L EED EGFR EGR3 EIF4A2 ELF3 EOMES EP300 EPCAM EPHA1 EPHA2 EPHA3 EPHB1 EPHB4 EPHB6 EPPK1 ERBB2 ERBB3 ERBB4 ERCC2 ERCC3 ERCC4
Column: Table_1.docx-0-CD38
Caption: were annotated by COSMIC, TCGA, ClinVar, and in-house Berry Oncology database (Berry Oncology Corporation, **Supplementary Table 1**)  Click here for additional data file

Genes (63): ERRFI1 ESR1 ETV1 EZH2 FANCA FANCC FANCG FANCL FANCM FAS FBXW7 FGF10 FGF12 FGF14 FGF19 FGF23 FGF3 FGF4 FGF6 FGFR1 FGFR2 FGFR3 FGFR4 FH FLCN FLT1 FLT3 FLT4 FOXA1 FOXA2 FOXL2 FOXO3 FOXP1 FRK FUBP1 GABRA6 GAGE1 GALNT12 GATA1 GATA2 GATA3 GATA4 GATA6 GNA11 GNA13 GNAQ GNAS GREM1 GRM3 GSK3B H1-2 H2BC5 H3-3A H3-5 HAVCR2 HDAC1 HDAC2 HDAC3 HDAC6 HGF HNF1A HRAS TENT5C
Column: Table_1.docx-0-ERG
Caption: were annotated by COSMIC, TCGA, ClinVar, and in-house Berry Oncology database (Berry Oncology Corporation, **Supplementary Table 1**)  Click here for additional data file

Genes (63): ICOSLG ID3 IDH1 IDH2 IGF1R IGF2 IKBKE IKZF1 IL7R INPP4B INSR IRF2 IRF4 IRS2 ITK JAK1 JAK2 JAK3 JUN KDM5A KDM5C KDM6A KEAP1 KEL KIT KITLG KLHL6 KMT2A KMT2B KMT2C KMT2D KRAS LAG3 LCK LEF1 LIFR LIMK1 LRRK2 LTK LYN MAF MAGEA1 MAGEA12 MAGEA3 MAGEA4 MAGEC2 MAP2K1 MAP2K2 MAP2K4 MAP3K1 MAP3K13 MAPK1 MAPK11 MAPK8IP1 MCL1 MDM2 MDM4 MECOM MED12 MEF2B MEN1 MERTK MET
Column: Table_1.docx-0-ICOS
Caption: were annotated by COSMIC, TCGA, ClinVar, and in-house Berry Oncology database (Berry Oncology Corporation, **Supplementary Table 1**)  Click here for additional data file

Genes (64): MKNK1 MLH1 MLH3 MPL MRE11 MSH2 MSH3 MSH6 MST1R MTAP MTOR MUTYH MYC MYCL MYCN MYD88 NAV3 NBN NCOA4 NCOR1 NEK11 NF1 NF2 NFE2L2 NFE2L3 NFKBIA NKX2-1 NOTCH1 NOTCH2 NOTCH3 NOTCH4 NPM1 NRAS NSD1 NT5C2 NT5E NTRK1 NTRK2 NTRK3 P2RY8 PALB2 PARP1 PARP2 PARP3 PAX5 PBRM1 PCBP1 PCNA PDCD1 PDCD1LG2 PDGFRA PDGFRB PDK1 PHF6 PHOX2B PIGF PIK3C2B PIK3C2G PIK3CA PIK3CB PIK3CD PIK3CG PIK3R1 PRKN
Column: Table_1.docx-0-MITF
Caption: were annotated by COSMIC, TCGA, ClinVar, and in-house Berry Oncology database (Berry Oncology Corporation, **Supplementary Table 1**)  Click here for additional data file

Genes (64): PMS1 PMS2 POLD1 POLE POLQ PPARG PPM1D PPP2R1A PPP2R2A PRDM1 PRF1 PRKAR1A PRKCI PRX PTCH1 PTEN PTK6 PTPN11 PTPRD PTPRK PTPRO PTPRT QKI RAC1 RAD21 RAD50 RAD51 RAD51B RAD51C RAD51D RAD52 RAD54L RAF1 RARA RB1 RBM10 RECQL RECQL4 REL RET RICTOR RNF43 ROS1 RPA1 RPA2 RPA3 RPL22 RPL5 RPTOR RUNX1 SDHA SDHB SDHC SDHD SETBP1 SETD2 SF3B1 SGK1 SH2D1A SIK1 SIN3A SLAMF7 SMAD2 SMAD4
Column: Table_1.docx-0-PIM1
Caption: were annotated by COSMIC, TCGA, ClinVar, and in-house Berry Oncology database (Berry Oncology Corporation, **Supplementary Table 1**)  Click here for additional data file

Genes (64): ERCC5 HSD3B1 MGMT NSD2 NSD3 PIK3R2 SMARCA4 SMC1A SMC3 SMO SNCAIP SOCS1 SOX17 SOX2 SOX9 SPATA2 SPEN SPOP SRC STAG2 STAT3 STK11 SUFU SYK TAF1 TAS2R38 TBL1XR1 TBX3 TEK TET1 TET2 TGFB1 TGFBR2 TIPARP TLR4 TNF TNFAIP3 TNFRSF14 TNFRSF18 TNFRSF4 TNFSF11 TNFSF14 TNFSF18 TNFSF4 TOP1 TP53 TSC1 TSC2 TSHR TSHZ2 TSHZ3 TYRO3 U2AF1 USP9X VEGFA VEGFB VEZF1 VHL VTCN1 WT1 XPO1 XRCC2 ZNF217 ZNF703
Column: Table_1.docx-0-SMARCB1
Caption: were annotated by COSMIC, TCGA, ClinVar, and in-house Berry Oncology database (Berry Oncology Corporation, **Supplementary Table 1**)  Click here for additional data file

Genes (142): ACVR1B ACVR2A AJUBA AKT3 ALK APC ARHGAP35 ARHGEF12 ARID1A ATM ATR AXIN1 AXL BMPR1A BRAF BRCA2 BRD4 BRIP1 CARD11 CBFB CD276 CD69 CD70 CEBPA CHEK2 CIC CREBBP CRKL CSF1R CTNNA1 CUL4A CYP17A1 DICER1 DNMT3A DOT1L EGFR EMSY EP300 EPHA3 EPPK1 ERBB2 ERBB3 FANCG FANCM FBXW7 FGF19 FGFR3 FGFR4 FLCN FLT1 FLT3 FOXA1 FOXA2 FOXP1 GALNT12 GATA3 GID4 GNA11 GNAS GRM3 H3-3A ICOSLG IDH1 INPP4B IRF2 IRS2 ITK JAK1 JAK2 KDM5A KITLG KMT2A KMT2B KMT2C KMT2D KRAS LRRK2 LYN MAP2K4 MAP3K1 MAPK1 MAPK8IP1 MECOM MEF2B MEN1 MERTK MLH3 MPL MRE11 MSH6 MTOR MYCN NAV3 NEK11 NF1 NF2 NFE2L2 NKX2-1 NOTCH1 NOTCH2 NOTCH4 NSD2 NSD3 PAX5 PBRM1 PDGFRA PIK3C2B PIK3CA PIK3CB PIK3CD PIK3R1 PMS2 POLQ PPM1D PPP2R1A PRKAR1A PRKCI PTCH1 PTEN PTK6 PTPRD PTPRO RAC1 RAD51B RAD54L RB1 RPL22 SDHC SF3B1 SIK1 SMAD4 SPEN TBX3 TET2 TNFRSF18 TNFRSF4 TOP1 TP53 TSC2 TYRO3 VEZF1 XPO1
Column: Table_2.doc-0-Gene
Caption: (3/17, 17.6% vs. 1/17, 5.9%), and BRCA2 (3/17, 17.6% vs. 2/17, 11.8%) (Figure 2, **Supplementary Table 2**)  Click here for additional data file

Paper: PMC8044356
